Source: Rummagene, which extracts columns of genes from supplementary tables. Genes are given as human symbols even where the study used another organism, and not in the table's order.

Genes (10): AMACR, AP3S2, CASP7, CFAP68, DLAT, IL17RC, JAGN1, PPP2R1B, RRP12, TMEM117
Column: fgene-14-1164274.nxml--Gene
Caption: that 13 genes in the three tissues were significantly associated with rubella (Figure 2D; **Table 4**)  Genes significantly associated with the risk of rubellaJAGN1RRP12RP11-452K12.7CASP7AP3S2IL17RCFAM86HPAMACRPPP2R1BC11orf1DLATTMEM117

Paper: PMC10067569
